Paper: PMC10038098
Gene lists read by software from the paper's tables and supplementary files (Rummagene). Names were converted to human gene symbols, whatever the organism studied; row order is not kept.

Column: LSA-2022-01710.nxml--BLAST_search_human
Caption: domain–containing DUBs. First, we set out to identify cross-species similarities for Toxoplasma OTU domains (**Table 2**)  Sequence and structural orthologues of Toxoplasma OTU DUBsTop human hitOTUD1OTUD2ALG13OTUD5OTUD6BOTUD6AOTUB1
Genes (7): YOD1, ALG13, OTUD1, OTUB1, OTUD6A, OTUD3, OTUD6B

Column: LSA-2022-01710.nxml--Unnamed_6
Genes (7): OTUD6B, OTUD1, YOD1, OTUD5, OTUD6A, OTUB1, ALG13
